Paper: PMC6224314
Gene lists read by software from the paper's tables and supplementary files (Rummagene). Names were converted to human gene symbols, whatever the organism studied; row order is not kept.

Column: v1.xml-Table_1-Abbreviation
Genes (6): ADORA2A ARF1 DRD2 GRK2 IL1RAPL1 TRPC5
